Paper: PMC12703262
Source: Rummagene, which extracts columns of genes from supplementary tables. Genes are given as human symbols even where the study used another organism, and not in the table's order.

Column: gutjnl-75-1-s001.pdf-8-Cluster
Genes (21): ACOT12, ADH4, AGXT, AHSG, ARG1, ASPDH, BHMT, C4BPB, CYP2B6, CYP2E1, ETNPPL, FABP1, GNMT, GPT, HGD, HPD, LECT2, MAT1A, NR1I3, RGN, RTP3

Column: gutjnl-75-1-s001.pdf-8-Cluster_1
Genes (24): ACKR1, ADAM23, APLN, APLNR, BNC2, CCL21, CHST1, CPXM2, DACH1, HTRA1, LHX6, MFAP2, MMP2, MMRN1, OLFM1, POSTN, PTGDR, SELE, SELP, SEMA3A, SMAD1, VWA1, WSCD1, ZNF385A

Column: gutjnl-75-1-s001.pdf-8-Cluster_2
Genes (27): ASF1B, ASPM, AURKB, BUB1, CCNA2, CCNB2, CDCA5, CDCA8, CENPF, CEP55, CIT, CKAP2L, DLGAP5, E2F2, E2F8, GTSE1, KIF15, KNL1, MKI67, NUF2, PIMREG, PKMYT1, RRM2, SPC25, TOP2A, TYMS, UHRF1

Column: gutjnl-75-1-s001.pdf-8-Unnamed_9
Genes (27): ACKR5, ACP5, ADCY1, AKAP12, AKAP19, ALPL, BMPER, CLEC1B, CLEC4G, CLEC4M, CRHBP, FCGR2B, FCN2, FCN3, INMT, LIFR, LYPD2, LYVE1, MATN2, NPY1R, NTS, NUDT10, OIT3, PLCXD3, SELE, SRPX, TFPI2

Column: gutjnl-75-1-s001.pdf-8-Cluster_3
Genes (21): ALKAL1, CFTR, CHST4, CLDN10, CLDN9, CXCL6, CYS1, ESRP1, GABRP, KLK11, LEFTY1, MMP7, PKHD1, PRSS22, RAB25, SFRP5, SFTA2, SLC34A2, SLC5A1, TEX26, VTCN1

Column: gutjnl-75-1-s001.pdf-8-Unnamed_10
Genes (23): AMZ1, BCL11A, CLEC4C, COL24A1, IRF4, KRT5, LAMP5, LCNL1, LILRA4, MYBL2, NIBAN3, PACSIN1, PLD4, PTCRA, PTPRS, SCT, SEMA7A, SLC32A1, SMIM10L2A, SMIM5, SPIB, TCL1A, VASH2

Column: gutjnl-75-1-s001.pdf-95-Cluster_1
Genes (33): CCL20, CD164, CHI3L1, CXCL10, EFNA1, ERBB3, EZH2, FGF13, GLUD1, GLUL, HLA-A, HLA-B, HLA-C, IFITM3, IFNGR1, IL17RB, IL32, IL6R, KLRB1, MET, PTGES3, REG1A, RPL22, SMAD2, SOD1, ST6GAL1, STAT3, STMN1, TAP1, TAP2, TNFSF14, TSC22D1, TYMS

Column: gutjnl-75-1-s001.pdf-95-Cluster_2
Genes (33): C1QA, C1QB, C1QC, CCL18, CCL3, CCL3L3, CCL4, CD163, CD44, CD52, CD68, CD74, CD83, CLEC7A, CXCL9, FCER1G, FCGR3A, GPNMB, GPX1, GZMB, HLA-DPA1, HLA-DPB1, IFI27, IL1B, IL2RA, ITGB2, LGALS3, LYZ, MARCO, MMP12, MMP19, PSAP, SRGN

Column: gutjnl-75-1-s001.pdf-95-Cluster
Genes (16): BAG6, CCR5, CD27, CD38, EGF, FKBP1A, GAS6, GSTP1, HCST, IRF4, KRT16, MAMLD1, MAPK1, MERTK, MPO, TSLP

Column: gutjnl-75-1-s001.pdf-95-Cluster_4
Genes (32): CALM3, CCR2, CCR5, CD2, CD27, CD34, CD38, CD48, CD79A, COL15A1, CSK, EGF, FKBP11, GAS6, H4C3, HCST, HMGB2, ICOS, IFITM1, IFNAR1, IRF4, ITGAL, LPAR5, NDRG1, NKG7, PTGDR2, RGS1, RPL32, SEC61G, TAP1, TYMS, XBP1

Column: gutjnl-75-1-s001.pdf-95-Cluster_5
Genes (32): BTG1, CALM3, CCL3, CCL5, CD2, CD27, CD28, CD3G, CD48, CD84, CD8A, CST7, CTLA4, DUSP2, ETS1, FYB1, FYN, GZMA, GZMB, GZMH, GZMK, IFITM1, IFNG, IL16, IL2RG, ITGAL, KLRK1, NKG7, PTPRC, RGS1, XCL1, XCL2

Column: gutjnl-75-1-s001.pdf-95-Cluster_7
Genes (33): ACTA2, BGN, CALD1, CD34, CD36, COL14A1, CTNNB1, EPHB4, FLT1, GSN, IGF2, IGFBP3, IGFBP5, IL33, IL6, INSR, ITGAV, JAG1, KLF2, LGALS1, MECOM, MYH11, MYL9, PECAM1, RGCC, RGS5, SAT1, TAGLN, TM4SF1, TPM2, VEGFC, VIM, VWF

Column: gutjnl-75-1-s001.pdf-95-Cluster_3
Genes (29): CALM3, CD19, CD37, CD48, CD52, CD53, CD80, CD84, CIITA, CRIP1, CSK, FAS, FYB1, HBA1, HBB, IL16, IRF4, ITGAL, ITGAX, LPAR5, LY75, LYN, MIF, MS4A1, P2RX5, PCNA, PTPRC, SYK, WNT7B

Column: gutjnl-75-1-s001.pdf-95-Cluste
Genes (20): BCL2, CCR5, CD2, CD28, CD3G, CD40LG, CLEC1B, CST7, DUSP5, FLT3LG, FYB1, GZMA, GZMK, IL16, IL7R, ITGAL, ITK, KLRB1, PLAC8, STAT4

Column: gutjnl-75-1-s001.pdf-95-Cluste_1
Genes (28): BTG1, CAV1, CD3G, CST7, CTSW, DPP4, DUSP5, FYB1, GNLY, GZMA, GZMH, IFITM1, IL27RA, IL2RB, ITGAL, KLRB1, KLRK1, KRT16, NCR1, NKG7, PLAC8, PRB3, PRF1, STAT4, TBX21, TOX, TXK, XCL1

Column: gutjnl-75-1-s001.pdf-95-Cluster_6
Genes (30): CDH11, COL1A1, COL1A2, COL3A1, COL4A2, COL5A1, COL5A2, COL6A1, COL6A3, COL8A1, CXCL12, CXCL14, CYP1B1, DCN, EPHA3, FGF7, IGFBP7, IL33R, INHBA, ITGB5, LUM, MGP, MX1, MXRA8, PDGFRB, PTGIS, S100B, TIMP1, VCAN, VWF

Column: gutjnl-75-1-s001.pdf-95-Cluster_8
Genes (28): AREG, CD86, CIITA, CLEC1A, CSF1R, CSF2RA, CXCR4, FGR, FPR1, GPR18, HAVCR1, HCK, HLA-DPB1, IDO1, IL16, IL1B, IL1R2, ITGAX, LAMP3, NLRP3, OAS2, OCA2, RGS2, S100B, SLC26A3, SYK, TLR2, VSIR

Column: gutjnl-75-1-s001.pdf-95-Cluster_9
Genes (18): BST1, CIDEA, CSF3R, CXCR1, CXCR2, FFAR2, FGR, FPR1, HCAR2, HCK, IL18R1, IL1R2, ITGAM, ITGAX, PPBP, PROK2, SELL, TLR4

Column: gutjnl-75-1-s001.pdf-95-Cluster_10
Genes (31): AXL, C5AR2, CCL7, CCR1, CD14, CD163, CD4, CD5L, CFD, CXCL1, ENG, FES, FZD4, GPX1, HBB, HGF, IL6ST, ITGA9, JUN, KRT16, LIFR, MAF, MRC1, PLAC8, QRFPR, RAMP1, RAMP3, RSPO3, TEK, TLR4, VCAM1

Column: gutjnl-75-1-s001.pdf-95-Cluster_11
Genes (29): APOA1, APOB, AZGP1, CCL15, COL5A3, CXCL2, DHRS2, DMBT1, FGG, FN1, GC, IL11, IL13RA1, IL1RAP, KRT1, KRT14, MIF, MZT2A, NRG1, RORA, RPL32, RPL34, RPL37, RPS4Y1, S100P, SAA1, SAA2, SLPI, TTR

Column: gutjnl-75-1-s001.pdf-95-Cluster_12
Genes (31): ANXA2, ANXA4, ATF3, BCL2L1, CALM2, CCND1, CD24, CD9, CXCL5, CXCL6, DUSP4, EPCAM, FGFR2, FGFR3, FOS, IER3, IL18, ITGB1, ITGB8, KRT17, KRT18, KRT19, KRT23, KRT7, KRT8, LDLR, MMP7, S100A1, S100A4, S100A6, TPM1

Column: gutjnl-75-1-s001.pdf-95-Cluster_13
Genes (24): ATM, BCL2, BTG1, CASP8, CD27, CD28, CD3G, CD8B, CLEC1B, CST7, CXCR4, DUSP2, FYB1, GZMK, IL16, IL7R, ITGAL, ITK, KLRK1, PTPRC, RUNX3, SELL, STAT4, TXK

Column: gutjnl-75-1-s001.pdf-95-Cluster_14
Genes (30): ARG1, B2M, CD3E, CD81, CLU, COL9A2, CRP, CXCL1, CXCL8, DUSP5, EFNA1, GDF15, GPX3, HLA-DRB5, HSP90B1, IL1RN, LCN2, MT1X, MT2A, NPPC, OLFM4, PIGR, RARRES1, S100A8, S100A9, SOD2, SPINK1, SPP1, TYK2, VTN

Column: gutjnl-75-1-s001.pdf-95-Cluster_15
Genes (30): ABL2, ACE2, ALCAM, ANXA1, ATG12, BID, CALM3, CD209, COL9A3, CSF1, CXCL16, EPHB3, FES, HCST, HDAC3, HIF1A, IL16, IL23A, IL4R, KRT15, LYN, PPARD, PPARG, PTGES2, PTK6, RARA, RBPJ, SEC23A, STAT4, STAT6

Column: gutjnl-75-1-s001.pdf-95-Cluster_16
Genes (30): CASP3, CCL4L2, CCL8, CCR2, CD3D, CD40LG, CD79A, CFLAR, COL4A1, COTL1, FAS, H4C3, HLA-E, HSPB1, IL2RG, ITGA1, ITGA6, ITM2A, KRT10, LAIR1, LTB, MAPK14, MKI67, MS4A4A, MZB1, NR1H4, RAC2, SOD1, STAT1, STAT3

Column: gutjnl-75-1-s001.pdf-96-Unnamed_0
Genes (41): ACE2, AHR, ALCAM, AR, ARF1, ATG5, BBLN, BMP4, BMPR1A, CENPF, CLOCK, CYSTM1, DDC, DDIT3, DPP4, EFNA4, EPHB2, FASN, FZD5, HSPB1, HTT, IGF2R, KRT1, LAMP2, LTBR, MAPK14, NPR2, OCA2, PTGES, PTK2, RNF43, RPL32, RXRB, RYK, SEC61G, SMAD4, TNFSF10, TSHZ2, VEGFD, WNT7B, YES1

Column: gutjnl-75-1-s001.pdf-96-Unnamed_1
Genes (42): ANXA1, CCL4L2, CCL8, CCR1, CD14, CD274, CD300A, CD4, CD40, CD53, CD5L, CD63, CD80, CD84, CD86, CDKN1A, CIITA, CLEC12A, CLEC2B, CLEC5A, CSF2RB, CTLA4, CXCL16, FYB1, HCK, HLA-A, HLA-DRA, HLA-DRB5, ICAM1, IDO1, IFNGR2, IL10RA, ITGAX, LGALS9, LYN, MS4A4A, NR1H3, OAS3, TLR4, TNFSF10, TNFSF13, TYROBP

Column: gutjnl-75-1-s001.pdf-96-Unnamed_2
Genes (42): ACTG2, ADGRG3, ADGRL4, ANGPT4, BBLN, BTK, CASP3, CASP8, CD28, CD3D, CD70, CD84, CFLAR, CHEK1, CLEC14A, CLEC2D, CSF2RB, CST7, CXCR3, EOMES, FYB1, IFNAR2, IL12RB2, IL2RG, LY75, LYN, MAPK13, MPO, OCA2, P2RX5, PARP1, PDCD1, RAC2, RAMP3, RPL22, ST6GAL1, STMN1, SYK, TAP2, TIGIT, TLR8, TOX

Column: gutjnl-75-1-s001.pdf-96-Unnamed_3
Genes (42): ATM, BCL2, CASP8, CCR5, CD38, CD3D, CD53, CD80, CD8B, CLEC2B, CLEC2D, CSK, CTSW, CXCR4, CXCR6, DNMT1, EOMES, EZH2, H4C3, HAVCR2, HMGB2, ICOS, IL10RA, IL12RB2, IL2RB, IL7R, ITK, KRT14, LAG3, NLRC5, OAS3, PDCD1, PRF1, RAC2, RPL22, RUNX3, SIGIRR, STAT4, STMN1, TIGIT, TOX, WNT7B

Column: gutjnl-75-1-s001.pdf-96-Unnamed_4
Genes (24): AXL, BMP5, CNTFR, COL5A2, CXCL14, DLL1, FOXF1, HCAR2, HSP90AA1, IGFBP6, IL15RA, ITGA9, LAG3, MMP2, MX1, MXRA8, MYC, NGFR, OSMR, PF4, PTGIS, SNAI1, SPRY2, TSLP

Column: gutjnl-75-1-s001.pdf-96-Unnamed_5
Genes (42): ACKR1, ACTG2, ADGRF5, ADGRL4, ADIRF, APP, BMPR2, CALM1, CAV1, CD59, CDH5, CDKN1A, CLEC14A, COL12A1, COL18A1, COL4A1, DLL1, DUSP1, DUSP6, EFNB2, ENG, ENTPD1, ESAM, ETS1, FABP4, FZD4, ICAM2, IFITM1, ITGA5, ITGA6, JUNB, LMNA, MX1, NDRG1, NOTCH3, PDGFRB, RAMP2, TEK, TGFBR2, TIE1, TUBB4B, ZFP36

Column: gutjnl-75-1-s001.pdf-96-Unnamed_6
Genes (12): BMPR2, COL4A1, EPHA3, ITGA6, MMP2, MXRA8, MYC, OSMR, SNAI1, TGFB1, TGFB3, ZFP36

Column: gutjnl-75-1-s001.pdf-96-Unnamed_7
Genes (41): ATM, BIRC5, BTK, CASP8, CCR1, CCR5, CD2, CD27, CD28, CD3G, CD40, CD86, CD8B, CLEC2D, CLEC4A, CLEC4E, CST7, CXCR3, CXCR6, EMP3, ENTPD1, EOMES, EZH2, FCRLA, GZMA, GZMK, HCK, ICAM3, IL10RA, IL2RG, IL7R, IRF3, ITK, JAK2, NLRC5, OCA2, RAC2, RBPJ, RUNX3, TLR1, TOX

Column: gutjnl-75-1-s001.pdf-96-Unnamed_8
Genes (39): ATM, BCL2, BTG1, CASP8, CCR5, CD2, CD27, CD3G, CD47, CD48, CD53, CD58, CD84, CST7, DNMT1, FAS, FLT3LG, FYN, GZMA, HDAC1, ICAM3, IL10RA, IL12RB1, IL16, IL27RA, IL2RB, MAF, NLRC5, NLRP1, NR3C1, P2RX5, PDCD1, RAC2, RBPJ, RUNX3, SIGIRR, TXK, TYMS, WNT7B

Column: gutjnl-75-1-s001.pdf-96-Unnamed_9
Genes (14): BTK, CCR1, CD14, CD37, CD44, EMP3, FYB1, IL16, ITGAM, ITGAX, ITGB2, RELT, SYK, TLR1

Column: gutjnl-75-1-s001.pdf-96-Unnamed_10
Genes (17): ARHGEF15, ATM, BCL2, CD2, CFD, CLEC1B, FASLG, FGR, FYN, GZMK, ICAM2, IL16, IL2RG, ITGAM, ITK, NLRP1, PLEKHM1

Column: gutjnl-75-1-s001.pdf-96-Unnamed_11
Genes (33): ABL1, AXL, BCL2, BGN, BMP1, BMP5, BMPR2, COL6A2, ENG, FGF18, FGFR1, FOXF1, FZD1, GAS6, IGF1R, IGFBP6, IL15RA, IL34, ITGA9, JUNB, MMP14, MRC2, MYC, MYL9, NGFR, OSMR, PDGFA, PLA2R1, RARB, SNAI2, SPRY2, SPRY4, TGFBR1

Column: gutjnl-75-1-s001.pdf-96-Unnamed_12
Genes (28): ANXA1, ATM, AXL, BCL2, BTK, CCR1, CD33, CD37, CD4, CD53, CD58, CD84, CSF3R, CXCL1, FES, FYB1, IL10RA, ITGAM, ITGB2, JAK2, LY75, LYN, PLAC8, RBPJ, RLN2, RUNX3, TLR1, TLR5

Column: gutjnl-75-1-s001.pdf-96-Unnamed_13
Genes (38): BMP5, BST2, CCL26, CLEC1A, CNTFR, CSF1R, CSF3R, CXCL3, CXCR6, EFNA5, EPOR, FFAR2, FGF12, GDF6, HCK, IGF1R, IL10, IL12A, IL15, IL17A, INS, ITGAM, MAMLD1, NGFR, NOD2, NRXN3, OCA2, PDCD1, PNOC, RARB, RELT, SPRY2, TIE1, TLR3, TLR5, TSLP, UCP1, WNT7A

Column: gutjnl-75-1-s001.pdf-96-Unnamed_14
Genes (36): AR, CD63, DDC, DPP4, EGFR, ESR1, FASN, FCRLA, FFAR2, FFAR3, FGF12, FGF9, HDAC11, IFNAR1, IFNL2, IGF1, IL10, IL12B, IL22RA1, IL6R, KRT6A, MET, NANOG, NRG4, OXER1, PNOC, POU5F1, PPARA, PTGDR, PTK6, QRFPR, RXRA, SCG5, SREBF1, TLR3, TWIST1

Column: gutjnl-75-1-s001.pdf-96-Unnamed_15
Genes (41): APP, AQP3, BAX, BMP2, BTG1, CCL28, CD47, CD59, CD63, CDH1, CDKN1A, CLDN4, CRYAB, CXCL3, DDR1, DIO2, DST, DUSP1, EFNA5, EPHA2, EZR, HSP90AA1, HSPA1A, IFNGR2, ITGA2, ITGA3, ITGB4, JUN, KRT80, LEFTY1, LIF, LTA, MX1, PDGFC, PDGFD, RAC1, SOX4, SOX9, TGFB2, YBX3, ZFP36

Column: gutjnl-75-1-s001.pdf-96-Unnamed_16
Genes (39): ACKR3, ACVR1B, ADGRG6, AGR2, ATG12, AZU1, BECN1, CCL20, CCR10, CD74, CFD, CXCL16, CXCL3, EGFR, ERBB2, FGF9, FGFR1, FGG, G6PD, HSD17B2, HSPA1A, ICAM1, IL10, KRT16, MAML2, MIF, NPR3, OCA2, SLPI, SMAD2, SNAI2, SOX4, SQSTM1, SST, THBS2, TNFSF9, TSHZ2, WNT10B, YBX3

Column: gutjnl-75-1-s001.pdf-96-Unnamed_17
Genes (35): AHI1, AR, BST2, CALB1, CDH1, CLEC2B, CLEC4A, CLEC4E, COL5A2, CTSG, DMBT1, ESR1, FPR1, HCAR3, IL10RA, IL1A, IL1RAP, KRT6C, LTB, MRC1, NR3C1, OSMR, PDGFC, QRFPR, RELT, RIGI, RUNX3, RYK, SEC61G, SFN, SLPI, SMAD3, SPRY2, TAP2, TLR4

Column: gutjnl-75-1-s001.pdf-96-Unnamed_18
Genes (37): AHR, ARF1, ATG10, BMP4, CASP8, CCR10, CD2, CD48, CD8B, CENPF, CHEK1, CLEC2D, DUSP2, FZD5, GAS6, HSP90AA1, IL10RB, IL24, KRAS, LTA, MERTK, NCR1, NLRC5, OCA2, P2RX5, PDCD1, PTGES, PTK2, RB1, RNF43, RXRB, SLC2A1, SMO, TIGIT, TLR8, WNT5A, YES1

Column: gutjnl-75-1-s001.pdf-97-Unnamed_0
Genes (45): ABL2, ACVR1, ADGRD1, ATG10, BMP7, BRCA1, CALB1, CALM3, CCR10, CD274, CD47, CD70, CDKN3, CIITA, CSF1, DNMT3A, ESR1, FGF2, FZD7, HDAC1, IFIH1, IFNAR1, IFNL2, IL11, IL11RA, IL1A, IL22RA1, JAK2, KRAS, KRT15, KRT20, KRT6A, MERTK, NR1H3, OSMR, PARP1, PPARG, RELA, RXRA, SEC23A, SFN, SMAD3, SMO, STAT6, WNT5A

Column: gutjnl-75-1-s001.pdf-97-Unnamed_1
Genes (42): ADGRE1, ADGRE2, ADGRE5, AXL, CCRL2, CD164, CD27, CD33, CD47, CD48, CFD, CLEC10A, CLEC4A, CLEC4E, CMKLR1, CSF2RA, DUSP2, FGR, HAVCR2, ICOS, IFNAR2, IGF1, IL12RB2, IL1RN, IL2RG, ITGAL, ITGAM, JAK2, LAMP3, LY75, MERTK, MRC1, OLR1, PLAC8, PTPRC, RBPJ, SUCNR1, SYK, TAP1, TGFB1, TLR1, VCAM1

Column: gutjnl-75-1-s001.pdf-97-Unnamed_2
Genes (42): ADGRL1, AKT1, ARF1, BIRC5, BRCA1, CD209, CD3G, CD47, CLOCK, CTLA4, DNMT1, EMP3, ENTPD1, EPHB2, ETS1, FAS, G6PD, GZMK, HDAC1, HDAC3, ICAM3, IL10RB, IL16, IL3RA, ITGA6, ITGAE, MKI67, MMP8, NFKB1, NLRC5, OAS2, PTPRC, PTTG1, RB1, ROR1, S100A2, SMAD2, SMAD4, TGFB1, TLR1, TNFSF15, WNT5A

Column: gutjnl-75-1-s001.pdf-97-Unnamed_3
Genes (44): ADGRE5, ANXA1, BAX, BBLN, CCL4, CD47, CD58, CD69, CFLAR, CXCR3, FAS, FASLG, FLT3LG, GATA3, HCST, HDAC1, ICAM3, IFNAR2, IL11RA, IL12RB1, IL27RA, IRF3, ITGB2, JAK1, LY75, MAF, MKI67, NCR1, NLRP1, NR3C1, OAS2, OASL, P2RX5, RBPJ, RIGI, SELPLG, SPOCK2, STAT5A, STAT5B, TAP1, TAP2, TGFB1, TNFSF8, TYMS

Column: gutjnl-75-1-s001.pdf-97-Unnamed_4
Genes (43): ACKR3, ACVRL1, ADGRA2, ADGRG1, ADGRL2, ANXA1, BMP1, BMP2, CD4, CLEC1A, COL6A3, EFNB1, EMP3, EPHA4, FGFR1, GAS6, HIF1A, IL3RA, INHBB, ITGA9, JAK1, KITLG, MAF, MMP2, MYC, NOTCH1, NPR1, OAS3, PDGFB, PGF, PTHLH, RAC1, RAMP3, RB1, RIGI, SCN3A, SPRY2, SPRY4, STMN1, TGFB1, TGFB3, VCAM1, YBX3

Column: gutjnl-75-1-s001.pdf-97-Unnamed_5
Genes (19): CD209, CD38, CD40LG, CD47, CSF2RB, DNMT1, FLT3LG, HDAC1, ICOS, IFNAR2, IL12RB2, ITGB2, MPO, NLRP1, SELL, STAT4, STMN1, TAP2, TYMS

Column: gutjnl-75-1-s001.pdf-97-Unnamed_6
Genes (5): ANXA1, CD37, CXCR6, GATA3, VSIR

Column: gutjnl-75-1-s001.pdf-97-Unnamed_7
Genes (38): ABL2, ACVR2A, AKT1, ANXA1, APOD, BST1, CCL11, CD276, COL4A5, CSF1, CYRIB, DDR2, ENTPD1, EPHB3, FZD8, HMGN2, HP, IL16, IL1R1, IL7, IRF3, LAG3, LGALS3, LMNA, NR3C1, NTRK2, PHLDA2, PSMD1, RELA, SEC23A, SMAD3, SNAI1, SOX4, STAT5B, TGFB1, TGFB2, TGFB3, VEGFB

Column: gutjnl-75-1-s001.pdf-97-Unnamed_8
Genes (8): CIDEA, CSF2, ETV5, IL10RA, IL12RB1, IL17B, PF4, PTGS1

Column: gutjnl-75-1-s001.pdf-97-Unnamed_9
Genes (28): AHI1, ATR, BID, COL9A3, ETV4, FGF2, FPR1, GDF6, HMGN2, HSD3B2, IL11RA, IL17A, IL17B, IL17D, IL1A, IL7, INHA, INS, KRT13, KRT15, KRT6C, NPPB, PSCA, PTGES2, RARG, SEC23A, WNT7A, WNT9A

Column: gutjnl-75-1-s001.pdf-97-Unnamed_10
Genes (39): AKT1, ALCAM, CD276, CLCF1, CYRIB, EGFR, EPHB6, ERBB2, ERBB3, ETV4, FZD6, HDAC1, HIF1A, ICAM1, IFNAR1, IGFBP6, IL17RE, IL1RAP, IL20RA, INHBB, ITGAV, ITGB6, JUNB, KRT15, KRT6A, KRT6B, KRT6C, LAMP2, LGALS9, MET, MMP14, OAS3, PPARD, RARB, SLPI, SMAD3, STAT6, TP53, TSHZ2

Column: gutjnl-75-1-s001.pdf-97-Unnamed_11
Genes (43): ACE2, ADGRL2, ANGPT1, BEST1, BST2, CALB1, CD19, CD58, CLCF1, COL17A1, CTSG, CX3CL1, CXCR2, DST, DUSP6, EGF, EPOR, ERBB3, HCAR2, IFNB1, IFNL3, IGF2R, IL18R1, IL1R2, IL20, IL4R, ITGB4, MYC, NANOG, NR3C1, OASL, PRSS2, QRFPR, RARA, RARB, RYK, SEC61G, SFN, TGFBR1, TNFSF4, TUBB4B, TWIST1, TWIST2

Column: gutjnl-75-1-s001.pdf-97-Unnamed_12
Genes (42): ADIRF, ATM, AXL, BAG3, BAX, CD14, CD276, CD40, CD53, CD58, CLDN4, DIO2, DNMT1, DPP4, EGFR, ERBB2, ETV4, EZR, FFAR3, FGF13, FOXF1, FZD4, HMGN2, HP, HSPB1, IFNAR1, IFNAR2, ITGA2, ITGB2, JAK1, LGALS3, LGALS9, MAML2, MMP2, NANOG, OAS3, PCNA, PDGFA, RORA, SOX9, TGFB3, TSHZ2

Column: gutjnl-75-1-s001.pdf-97-Unnamed_13
Genes (40): ACTG2, ACVR1, ARTN, B3GNT7, CCRL2, CLOCK, ETV5, FFAR4, FGF1, FYN, GDF3, HAVCR2, HDAC5, ICAM1, IFIH1, IFIT1, IL3RA, ITGAE, KRT20, LTA, LTBR, LTF, LYN, MAPK13, MMP10, NLRC4, NLRP3, NR1H3, OAS1, OAS2, P2RY12, PPARA, PTGDR2, PTHLH, ROR1, RSPO2, SPOCK2, SRC, STAT5B, WNT11

Column: gutjnl-75-1-s001.pdf-98-Unnamed_0
Genes (51): ADIPOQ, AKT1, ANGPT1, BECN1, BID, BIRC5, CD209, CD40, CFLAR, CLDN4, COL18A1, COL9A3, CTSG, CUZD1, DNMT1, EPHB3, FFAR3, FGF1, FKBP11, FZD6, HDAC11, HLA-E, HMGN2, IFIT1, IL17D, IL23A, IL24, KRT4, LEFTY2, LY6D, LYN, MKI67, MMP8, MTOR, NANOG, PPARA, PPARD, PTGES2, RAC1, RB1, SOX2, SPOCK2, SQSTM1, STAT1, STAT5B, TGFBR1, TNFSF18, TXK, WNT11, WNT5B, WNT9A

Column: gutjnl-75-1-s001.pdf-98-Unnamed_1
Genes (51): AKT1, ALCAM, ATM, BAX, BCL2, BST2, BTK, CALM3, CCR5, CD209, CD28, CD38, CD3G, CD58, CLEC2D, CSK, CST7, DNMT1, DUSP6, EMP3, ENTPD1, ETV5, FAS, FPR1, GPR183, GZMA, GZMK, HCAR3, HCST, HIF1A, ICOSLG, IFIH1, IFNAR1, IGF2R, IL10, IL10RB, IL12B, IL16, KRT15, MAF, MX1, OAS2, P2RY12, SELPLG, SRC, STAT5A, TAP2, TLR2, TLR8, VEGFB, VSIR

Column: gutjnl-75-1-s001.pdf-98-Unnamed_2
Genes (48): ADGRE5, ADGRF5, ADGRG1, ADGRG5, ATG5, ATM, BAX, BMP4, BST2, CD37, CD40, CD58, CD8B, CMKLR1, CSF2RA, CTSG, CTSW, CX3CL1, DUSP6, ENG, FGF1, FYN, GZMA, HAVCR2, HDAC5, HMGN2, IL10RA, ITGA3, ITK, KRAS, MERTK, MTOR, NCR1, OAS1, PCNA, PPARG, PTK2, SPOCK2, STAT5A, STAT5B, TGFBR1, TLR7, TNFSF13, TNFSF8, TNFSF9, VEGFB, WNT5B, YES1

Column: gutjnl-75-1-s001.pdf-98-Unnamed_3
Genes (23): AKT1, BECN1, BST2, CD164, CD37, CD70, DNMT3A, DPP4, EMP3, EZR, G6PD, HDAC3, HMGN2, HTT, IFIH1, IL10RB, KRAS, LGALS9, PARP1, RELA, RORA, SCN3A, TP53

Column: gutjnl-75-1-s001.pdf-98-Unnamed_4
Genes (48): ABL1, ABL2, AKT1, ANGPT2, APOD, BAX, BECN1, BMP6, BMX, BST2, CD276, CD58, CDH11, COL15A1, COL5A2, CRYAB, CYP1B1, CYSTM1, DDR2, DNMT1, FES, FOXF1, HDAC1, HDAC5, HSPB1, IFNAR2, IGF1R, ITGA3, ITGB4, JUN, LGALS9, MKI67, MMP14, NLRP1, NOSIP, NPR3, NR1H2, OSMR, PDGFA, PPARG, PTK2, RARB, RELA, SNAI1, SNAI2, SOX4, TLR4, TP53

Column: gutjnl-75-1-s001.pdf-98-Unnamed_6
Genes (47): ACVR2A, ANXA1, BCL2, BECN1, BID, BMP1, BMPR2, CD58, CFLAR, COL4A5, CSF1, FGF12, FGFR1, FZD1, FZD3, FZD5, HP, IFNAR2, IGF2R, IL4R, IRF3, JAK1, KRT4, LGALS3, LMNA, MAF, MAML2, NOSIP, NR1H2, NR3C1, OSMR, PDGFB, PHLDA2, POU5F1, PTGES2, PTK6, RARG, RBPJ, RELA, RYK, SMAD2, SMAD4, SPRY2, SYK, TFEB, TUBB4B, VHL

Column: gutjnl-75-1-s001.pdf-98-Unnamed_7
Genes (47): ACKR4, ADGRF1, AHI1, APOD, BMP2, BST1, CAMP, CCL11, CCL13, CD209, CELSR1, CSF3R, EPHA7, ETV4, FFAR2, FFAR3, FKBP11, FZD8, HCAR3, IL12RB1, IL1A, IL27RA, IL7, KRT13, KRT20, KRT5, KRT6C, LEFTY1, LTBR, NPPB, NRG4, OXER1, PARP1, PHLDA2, PPARA, RELT, SCG5, SEC23A, SMAD4, SNAI1, SOX9, TLR3, TNFAIP6, TSLP, UCP1, VHL, WNT3

Column: gutjnl-75-1-s001.pdf-98-Unnamed_8
Genes (49): BBLN, BMP1, BMPR2, CD38, CD44, CD59, CD8A, CDH5, CDKN1A, CDKN3, COL5A3, CSF2RA, CSF3, CSK, CXCR4, DUSP6, ENTPD1, EPHA2, GZMK, IFITM1, IGF1, IGF2R, IL10, IL11, IL15RA, IL17RB, IL6R, INHA, INHBA, ITM2A, KRT16, LTA, LY6D, MET, MX1, MYC, OASL, OCA2, PDGFRB, PTPRC, SMAD2, SMAD4, SOX4, TAP1, TEK, TLR2, TUBB4B, UCP1, VCAN

Column: gutjnl-75-1-s001.pdf-98-Unnamed_9
Genes (47): ABL1, ACVR1B, ACVRL1, ANGPT2, BATF3, BEST1, BMP7, CD33, CLEC4D, COL6A1, CX3CL1, CXCL17, EFNB1, EFNB2, EFNB3, EPHB6, FGF2, FZD1, FZD3, FZD6, FZD8, GATA3, GCG, GDF9, GPBAR1, HDAC11, IAPP, IL17A, ITGB6, KITLG, KLRB1, KRT24, KRT86, LEFTY2, MMP16, MRC2, MXRA8, NFKB1, NRXN1, PF4, PRF1, SREBF1, STAT4, TGFB1, VEGFB, VHL, WNT5B

Column: gutjnl-75-1-s001.pdf-99-Unnamed_0
Genes (56): ACVR2A, ADGRF3, ADGRG3, ADGRG5, AHI1, ARTN, ATG12, ATM, BMP3, CASR, CHEK1, CLCF1, CMKLR1, COL11A1, CSF2RB, CSHL1, CX3CL1, CXCL17, EFNB3, FZD3, GDF9, GPER1, HCAR3, HDAC4, HSD3B2, ICOSLG, IL10, IL17B, IL4R, INS, IRF3, ITGAE, LEP, MMP10, NLRC4, NLRP3, NPPB, NR3C1, OAS2, OAS3, PDGFB, PDGFC, POU5F1, PROK2, PSCA, RBPJ, RIGI, S100A2, STAT5A, SUCNR1, TGFB2, TLR8, TNFAIP6, TNFSF12, TP53, WNT3

Column: gutjnl-75-1-s001.pdf-99-Unnamed_1
Genes (60): ACVRL1, ATR, BATF3, BECN1, BID, CD2, CD276, CD37, CD70, CFLAR, CSF3R, CXCR6, FES, G6PD, HDAC3, IAPP, IL15, IL17RA, IL27RA, IL3RA, IRF3, ITGA9, ITK, LAG3, LY6D, MMP14, MMP8, NKG7, NLRC4, NLRP1, NLRP2, NLRP3, NOD2, NOSIP, NOTCH2, NR1H2, NR3C1, NRG4, OAS1, OCA2, PPARG, PTGS1, RAMP3, RB1, RELA, RELT, RSPO2, RUNX3, RXRA, SELL, SOX2, SPOCK2, STAT6, TGFBR1, TLR7, TNFRSF4, TNFSF12, TNFSF8, TOX, TP53

Column: gutjnl-75-1-s001.pdf-99-Unnamed_2
Genes (59): ACVR1, ARTN, ATG10, BECN1, BMP7, BMPR2, CCR10, CLEC1A, CSF2, DDIT3, DNMT3A, DUSP2, EFNB1, EPHB3, ETV5, FASLG, FGF13, GDF6, HCK, HDAC11, HTT, IFIH1, IL12RB1, IL2RB, IRF3, JAK1, JAK2, KITLG, KLK3, KRT10, KRT13, KRT4, LAG3, LAIR1, MAML2, MAPK14, NLRP1, NOSIP, NOTCH3, NR3C1, OAS3, PDGFB, RAMP2, RUNX3, RXRB, RYK, SCN3A, SEC23A, SPRY4, STAT1, TNFAIP6, TNFSF10, TNFSF12, TOP2A, TP53, TSLP, UCP1, VHL, XCL1

Column: gutjnl-75-1-s001.pdf-99-Unnamed_3
Genes (50): AHI1, AHR, AXL, BBLN, BID, CD40, CD9, CLCF1, CLEC2B, CMKLR1, COL8A1, DNMT3A, EPHA3, EPHB3, FGF12, FGR, FLT3LG, FZD1, FZD6, FZD8, IFIH1, IGF1, IGFBP6, IL17RA, IL34, IL4R, KRAS, KRT15, MAML2, MRC1, MTOR, NR3C1, NTRK2, OAS2, PDGFD, PHLDA2, PTK6, RARG, RBPJ, RELT, RYK, SEC23A, SIGIRR, SMAD3, SMAD4, SOX2, STAT5B, STAT6, TGFB2, VSIR

Column: gutjnl-75-1-s001.pdf-99-Unnamed_4
Genes (56): ACVR1, AHI1, AHR, ATR, BBLN, CASR, CD164, CD40, CD81, CELSR1, COL9A3, CX3CL1, DDC, DDIT3, EFNA4, EFNB1, EPOR, G6PD, GAS6, GSTP1, HCAR3, HDAC11, HDAC3, HMGN2, HSPB1, IFNL3, IL10RB, IL15, IL15RA, IL23A, IL34, IL7, INHA, INS, ITGAM, KRAS, KRT86, LTBR, LY6D, MAPK13, MYC, NFKB1, PDGFA, PIGR, PTK2, RARA, RIGI, SEC61G, SIGIRR, SOX2, SRC, TLR1, TLR3, TLR5, VSIR, WNT7B

Column: gutjnl-75-1-s001.pdf-99-Unnamed_5
Genes (56): ADGRF3, ALCAM, ANGPTL1, CASR, CCR1, CD276, CDH1, CHEK2, CLEC1A, CNTFR, COL27A1, COL4A5, CXCR5, CYSTM1, DDR2, EPHB3, FCRLA, FES, FGF12, FGR, FOXF1, GDF9, GDNF, GPER1, HIF1A, HPGDS, ICOSLG, IFNA1, IFNL2, IL12A, IL15, IL17A, IL17B, IL17D, IL17RA, IL22RA1, IL34, INHA, ITGAM, JAK1, KLK3, KRT86, LY6D, NLRC4, NOSIP, NR1H2, PNOC, PTGES2, PTK6, RSPO3, SOX2, SPRY4, SREBF1, TLR5, TNFRSF4, WNT7A

Column: gutjnl-75-1-s001.pdf-99-Unnamed_6
Genes (53): APP, AZGP1, BTG1, CALM1, CAV1, CCL8, CD164, CD34, CD81, CLEC7A, COL6A1, CTNNB1, CXCL3, DST, EFNA1, ENG, ERBB3, ETS1, FGFR2, FKBP11, GPR183, HGF, HILPDA, HLA-E, HMGB2, IER3, IFNGR1, IFNGR2, IL18, IL1R1, IL33, INSR, ITGAV, ITGB5, JUN, JUNB, KLF2, KLRK1, KRT14, LGALS3, LMNA, LUM, MYL9, NDRG1, PTGDR, RAC1, RAMP1, RPS4Y1, STAT1, THBS2, VCAM1, VEGFA, YBX3

Column: gutjnl-75-1-s001.pdf-99-Unnamed_7
Genes (29): ABL2, ACKR3, ADIPOQ, ATG12, BMP6, CALB1, CCL23, CCL26, CCL7, CCR5, CD37, CHEK2, CUZD1, EZR, FGFR1, FZD7, IFNL3, IL2RA, IL4R, KLK3, MMP14, MYC, PPARD, PTGIS, PTGS1, RAMP2, TLR1, TLR5, TNFSF9

Column: gutjnl-75-1-s001.pdf-100-NegPrb10
Genes (54): ACVRL1, ADGRE2, ADGRF1, BAX, BTK, CAMP, CCL23, CD28, CFD, COL15A1, COL4A5, COL8A1, CSF2RA, CTSW, CXCL16, CXCR3, DDR2, DNTT, ETV5, FAS, FFAR4, G6PD, GDNF, HCAR2, HDAC5, ICAM3, ICOS, IL12B, IL1RN, IL3RA, IL7, INHA, KRT13, KRT6B, MPO, NCR1, NLRC5, OAS1, OASL, OXER1, P2RY12, PGF, PRSS2, PTK6, RARG, SRC, TLR1, TLR7, TNFRSF4, TNFSF13, TNFSF4, TNFSF8, UCP1, WNT7A

Column: gutjnl-75-1-s001.pdf-100-PDGFB
Genes (34): ABL2, ACVR2A, ADGRF3, ATG5, BBLN, BMPR2, BST1, CASP8, CXCR3, CXCR5, DNMT3A, GPBAR1, HDAC1, HPGDS, ICAM2, IL12RB1, IL24, IL34, JAK1, KRAS, MRC2, NFKB1, NLRC5, PARP1, PDGFC, PTGES2, RAC1, RAC2, S100A2, SCN3A, SEC61G, TIGIT, VHL, WNT7B

Column: gutjnl-75-1-s001.pdf-100-ICAM2
Genes (27): ACVRL1, ADGRE2, ALCAM, BMPR1A, CALM1, CCL3, CD164, COL9A3, CUZD1, CXCR6, FGF2, HSD3B2, IL23A, IL24, NLRP3, P2RY12, PGF, PRF1, PTGES2, RBPJ, RELA, RIGI, STAT4, TIE1, TLR4, WNT10B, WNT7A

Column: gutjnl-75-1-s001.pdf-100-LGALS3
Genes (32): ABL1, ACVR1, AREG, ATG5, BST1, CCL2, CHEK2, CIDEA, CLOCK, CTSG, CXCL16, EPHB2, EPHB3, ETV5, HDAC5, IGF1R, IL17B, LEFTY2, NPPB, NRG1, NRXN3, OXER1, PARP1, PTHLH, RELT, RXRA, RXRB, SNAI2, TGFBR1, VEGFB, WNT5B, WNT7A

Column: gutjnl-75-1-s001.pdf-100-EPCAM
Genes (56): ACTA2, ANXA2, ARG1, BGN, CALD1, CCL3L3, CCL5, CD163, CD36, CD3E, CD63, CD9, COL4A1, COL4A2, COL6A2, CXCL12, CYRIB, DCN, DUSP1, FLT1, GLUD1, GNLY, GPX1, GSN, GSTP1, H2AZ1, HLA-DPB1, HLA-DRB5, IFI27, IL13RA1, IL6, ITGB1, JAG1, KRT1, KRT17, KRT18, KRT19, KRT7, LGALS1, MAP1A, MARCO, MGP, MIF, NFKBIA, PTGDS, PTGES3, RGCC, RPL22, RPL37, S100A1, S100P, SPARC, TPM1, TPM2, TUBB, ZFP36

Column: gutjnl-75-1-s001.pdf-101-Unnamed_0
Genes (46): ATR, BEST1, BMP1, BMPR2, CCL13, CCL15, CCRL2, CLEC1A, CLEC5A, COL27A1, CSK, DST, EFNB1, EOMES, ETV4, FGF9, FOXF1, FPR1, GCG, HDAC3, IFNA1, IFNL3, IGF1, IL10RA, IL10RB, ITGA6, ITGB4, KRT24, KRT5, MAPK13, NFKB1, NLRP1, NLRP2, NOD2, NR1H2, PDCD1, PTHLH, RAMP3, ROR1, SCN3A, SIGIRR, SLC2A1, TNFSF15, TOX, TUBB4B, WNT10B

Column: gutjnl-75-1-s001.pdf-101-Unnamed_1
Genes (64): ANXA4, AZU1, C1QA, C1QB, C1QC, CALM2, CCL18, CCL19, CCL2, CCL20, CD24, CD55, CD68, CLU, COL1A2, COL3A1, COL9A2, CXCL1, CXCL2, EIF5A, FABP5, FN1, FOS, GPX3, HBA1, HBB, HLA-A, HLA-B, HLA-C, HLA-DPA1, HSP90AA1, HSP90AB1, HSPA1A, HSPA1B, IFITM3, IGF2, IGFBP3, IL32, ITGA1, KRT8, LYZ, MMP7, MT1X, MYRF, PSAP, REG1A, RGS1, RGS2, RGS5, RPL21, RPL34, S100A8, SAT1, SLC26A3, SPINK1, SRGN, TAGLN, THBS1, TIMP1, TM4SF1, TPSAB1, TTR, UBE2C, XBP1

Column: gutjnl-75-1-s001.pdf-102-Unnamed_0
Genes (26): APOA1, APOB, B2M, CCL21, CD74, COL1A1, CRP, CXCL10, CXCL8, CXCL9, DUSP5, FGG, GC, GLUL, IGFBP7, LCN2, MT2A, MZT2A, NPPC, S100A6, SAA1, SPP1, TYK2, VIM, VTN, WIF1
